Source: Rummagene, which extracts columns of genes from supplementary tables. Genes are given as human symbols even where the study used another organism, and not in the table's order.

Genes (11): HTR1E RPS16 RPS17 RPS18 RPS19 RPS21 RPS23 RPS24 RPS26 RPS27 RPS29
Column: media-1.pdf-1-S5
Caption: a type of “Moore’s law”, with the total sampling increasing tenfold every five years (**Fig. S1**)

Genes (10): RPS13 RPS15 RPS16 RPS17 RPS18 RPS19 RPS20 RPS21 RPS23 RPS24
Column: media-1.pdf-4-Cit
Caption: a type of “Moore’s law”, with the total sampling increasing tenfold every five years (**Fig. S1**)

Paper: PMC10350071
